Paper: PMC9523116
Gene lists read by software from the paper's tables and supplementary files (Rummagene). Names were converted to human gene symbols, whatever the organism studied; row order is not kept.

Column: Table_2.docx-0-
Caption: measured circulating cytokines (IL-2, IL-4, IL-5, IL-6, KC/GRO) were not affected by TNF inhibition (**Supplementary Table 2**)  Table of cytokine levels measured in plasma but not affected by TNF inhibition treatment in PPE (n = 6–8) and ANGII-treated animals (n = 13–14). The data are shown as mean ± SEM. * Indicates p < 0.05 analyzed by one-way ANOVA using Bonferroni test for multiple comparisons or unpaired Student’s t-test for normally distributed data. § Denotes data already represented in Figures 5E,F. ¤ Denotes data already represented in Figure 7G  Click here for additional data file
Genes (5): IL10, IL2, IL4, IL5, IL6
